Paper: PMC5300904 (part 1 of 2)
Source: Rummagene, which extracts columns of genes from supplementary tables. Genes are given as human symbols even where the study used another organism, and not in the table's order.

Column: mmc2.xlsx-Table1a_HI-LNC_features-Unnamed_16
Caption: eight of the 12 lncRNAs had detectable transcripts in orthologous or syntenic mouse regions (**Table S1**)  Table S1. Features of Human lncRNAs Selected for Functional Analysis, Related to Figures 1 and 6 and Figures S1 and S6Table S1a, features of human and mouse β cell lncRNAs analyzed with amiRNA knockdowns. Table S1b, isoforms of PLUTO (HILNC71) sequenced from 3’RACE
Genes (9): HNF1A, KCTD8, MAFB, NKX2-2, PDX1, SC5D, SCD, SOX9, ZNF516

Column: mmc6.xlsx-Gene_sets-Table_S5_Gene_sets_used_in_this_study
Caption: et al., 2014. Pancreatic islet gene sets used for enrichment analysis are shown in **Table S5**  Table S5. Gene Sets Used for Integrative Analysis, Related to Experimental Procedures
Genes (94): ARX, ASCL1, ATF4, ATOH8, BAZ2B, EHF, ELF2, ESR1, FEV, FOXA1, FOXA2, FOXP2, GATA4, GATA6, GATAD1, GLIS3, HNF1A, HNF1B, HNF4A, HNF4G, HSF4, INSM1, IRX2, ISL1, KDM5D, MAFA, MAFB, MEIS2, MLXIPL, MNX1, MYT1, MYT1L, NEUROD1, NFXL1, NKX2-2, NKX6-1, NR5A2, PAX4, PAX6, PDX1, PGR, PLAGL1, RBPJL, RFX3, RFX6, RXRG, SCRT1, SIX3, SOX4, SOX9, SP4, ST18, TEAD1, ZFY, ZIK1, ZMAT1, ZNF10, ZNF135, ZNF175, ZNF181, ZNF189, ZNF23, ZNF266, ZNF284, ZNF287, ZNF292, ZNF334, ZNF33A, ZNF33B, ZNF35, ZNF37A, ZNF391, ZNF397, ZNF417, ZNF439, ZNF443, ZNF468, ZNF483, ZNF514, ZNF518A, ZNF525, ZNF558, ZNF561, ZNF585B, ZNF587, ZNF594, ZNF620, ZNF627, ZNF700, ZNF765, ZNF773, ZNF776, ZNF780A, ZXDA

Column: mmc6.xlsx-Gene_sets-Unnamed_1
Caption: et al., 2014. Pancreatic islet gene sets used for enrichment analysis are shown in **Table S5**  Table S5. Gene Sets Used for Integrative Analysis, Related to Experimental Procedures
Genes (557): ABCC5, ABLIM1, ABTB3, ACAA2, ACMSD, ACP3, ACTA1, ACVR1C, ADCY9, ADCYAP1, ADRA2A, AGK, AIPL1, AKAP12, ALCAM, ALDOB, ANAPC5, ANGPTL1, ANKRD6, ANKS1B, ANO5, AP3B1, APBB2, ARHGAP26, ARID5B, ARL14, ASAP1, ASCL1, ASIC2, ASS1, ASXL3, ATG7, ATP11A, ATP2A3, ATP9A, ATRNL1, AZIN1, B3GALT5, BANK1, BCKDHB, BCL2L1, BDH1, BEGAIN, BEND3, BFSP1, BMPER, C12orf76, C1D, C1QL1, C2CD4A, C2CD4B, C4orf33, C5orf15, C6, CABP7, CACNA1A, CACNA1D, CADM1, CALML4, CAMK2D, CAPZB, CARD11, CAVIN3, CBFA2T2, CBFB, CC2D1B, CCR7, CD180, CD22, CD34, CD5, CD93, CDC42EP3, CDH1, CDH10, CDH18, CDH6, CDK6, CDKAL1, CDON, CELF4, CENPC, CERKL, CFAP20, CFAP20DC, CFAP221, CFL2, CHAC2, CHODL, CHST9, CIROZ, CLIP4, CLMN, CNKSR3, CNTF, CNTN1, CNTN4, CNTN5, COMT, COX7A2L, CPA1, CREB3L2, CREB5, CSRNP3, CSTPP1, CUX1, CXXC4, CYP2J2, CYSLTR2, DACT2, DAP, DAPK1, DCP1B, DEPDC5, DEPTOR, DGKB, DHRS12, DHX36, DNAH5, DNAJB12, DNPEP, DPP4, DPP6, DPT, DPYSL2, DRAM1, DTL, DUSP1, DUSP26, EDN3, EFNA5, EHF, EHMT1, EIF4G3, EIPR1, ELK4, ELMO1, ELP4, ENO1, ENPP2, EPAS1, ERMN, ERO1B, ERRFI1, ESR1, ETS1, ETV1, EVA1A, FAM107B, FAM135A, FAM135B, FANCF, FFAR2, FGD4, FGF12, FGF14, FGGY, FHIT, FMN1, FNDC3B, FOXK1, FOXN2, FOXP2, FURIN, G6PC2, GABRB3, GAD2, GADL1, GALNT14, GDA, GHITM, GLP1R, GMPR, GNA12, GNAI1, GNG4, GPD2, GPHB5, GPM6A, GPR12, GPRIN3, GRAMD2B, GREM1, GRHL1, GTF2A1, GTF3C4, GTPBP4, GUCY1A1, HAAO, HADH, HAO1, HCN4, HDAC9, HEPACAM2, HERC6, HERPUD2, HES1, HMGB2, HMGCLL1, HNRNPL, HOMEZ, HOOK3, HPCAL4, HS1BP3, HS6ST1, HS6ST3, HSPA13, HSPB1, ICA1, ICOS, ID4, IER3, IGF2BP3, IL36R, IL6R, INO80D, INPP4B, INSC, INSM1, INSYN1, IQCK, IQSEC1, IRS2, ITGB1, ITM2B, JADE1, JAK1, JARID2, JPH1, JUN, KAT6A, KAT6B, KCNE4, KCNJ11, KCNJ6, KCNK16, KCNMA1, KCNMB2, KCNU1, KCTD12, KCTD6, KIF13A, KIF2A, KIF4B, KIF5C, KLF6, KLHDC4, KLHL41, KLHL42, KLHL5, LAPTM4B, LEMD1, LIMS1, LMO1, LPP, LRIG3, LRRC1, LRRC42, LRRC66, LRRC74A, LRRFIP1, LRRTM3, LSAMP, LURAP1L, MACF1, MAD2L1, MAF, MAFB, MAML3, MANBA, MAP10, MAP2, MAP3K14, MAP3K4, MAP4K4, MAP6D1, MAPRE1, MAPRE2, MAT2B, MBNL2, MCHR1, MCMBP, MDH2, MED27, MEIS2, MEPE, MGST2, MITF, MKLN1, MNX1, MOB1B, MRAP2, MRPS23, MTERF2, MTMR3, MTURN, MTUS1, MTUS2, MVK, MYO18A, MYO3A, NAA20, NAP1L5, NARS2, NAV2, NAV3, NBEAL1, NCALD, NCKAP5, NEBL, NEDD9, NEK2, NKX2-2, NKX6-1, NMUR2, NOCT, NOL4, NPAS3, NPTX2, NPVF, NPY, NR3C2, NRCAM, NRXN1, NSMCE2, NUDT7, NUFIP1, OSBPL8, OTULINL, PAPPA2, PAPSS2, PARVG, PBOV1, PCDH7, PCK1, PCP4, PCSK1, PCSK2, PDCD6IP, PDE4B, PDE4D, PDE4DIP, PDE6C, PDE8A, PDE8B, PDK4, PDZD2, PDZRN3, PELO, PEMT, PEPD, PFKFB2, PGR, PGRMC2, PHACTR2, PHTF2, PHYHIPL, PIK3R3, PKP2, PLCB4, PLEKHA1, PLEKHA6, PLEKHA7, PLEKHF2, PLEKHM2, PLK2, PLXNA2, PMAIP1, PMFBP1, PNRC2, POLR3A, PPM1A, PPM1H, PPP1R1A, PPP1R3A, PPP2CA, PPP2R1B, PPP4R3A, PPP6R3, PRKD1, PRLR, PRMT2IP, PROX1, PTEN, PTGER4, PTK2, PTPRJ, PTPRN2, QKI, QTMAN, RAB11A, RAD23B, RANBP3, RAP1B, RAP1GAP, RAP1GAP2, RAPGEF1, RASD1, RASEF, RASGRF1, RBM47, RCBTB2, REDIC1, REEP1, REEP3, RFC3, RFX2, RFX6, RGS1, RGS13, RGS4, RGS9, RIC3, RIMBP2, RNLS, ROBO2, RPS23, RTN1, RYBP, SACK1C, SAMD5, SATB1, SCG2, SCG5, SCML4, SCNN1A, SDK1, SEMA4B, SEMA6A, SEMA6D, SERPIND1, SETBP1, SEZ6L, SFMBT1, SH2D4B, SH3GLB1, SHISAL2B, SHROOM1, SIL1, SIPA1L3, SLAMF8, SLC14A2, SLC25A34, SLC2A13, SLC2A2, SLC30A8, SLC35F4, SLC35G2, SLC36A4, SLC39A11, SLC45A1, SLC46A3, SLC4A10, SLC4A7, SLC4A8, SLC7A11, SLC7A2, SLC9A9, SLCO5A1, SLIT1, SLX4IP, SMAD7, SMARCA2, SMIM20, SMPDL3A, SNED1, SNX29, SORBS1, SORL1, SOX9, SPC25, SPOPL, SPTLC3, SSBP2, SSX2IP, ST14, ST18, ST3GAL4, ST6GALNAC5, STAMBPL1, STARD13, STMN2, STT3B, STXBP5, SUSD1, SYNGR4, SYT16, TAF1B, TBC1D1, TBC1D22A, TBL1XR1, TCAIM, TCF20, TCF7L2, TEAD1, TENT5C, TERF1, TET2, TM2D1, TMCC3, TMCO4, TMEM132D, TMEM156, TMEM196, TMEM200A, TMEM51, TMEM65, TMOD1, TNFRSF11B, TNS3, TOX, TPCN1, TPD52, TRAPPC9, TRIM8, TRUB1, TSPAN12, TSPYL5, TTC8, TUBA1A, UBE2QL1, UBE3C, UCN3, ULK4, UMPS, UQCC5, USF3, USP3, VAMP3, VAV3, VLDLR, VPS37A, WDFY2, WDR25, WSCD2, WWOX, XBP1, XPR1, XRCC1, ZBTB2, ZBTB20, ZBTB40, ZC3H10, ZC3H12C, ZC3H7A, ZDHHC14, ZFAND3, ZFP36L1, ZMYND11, ZNF407, ZNF462, ZNF608, ZNF703, ZPLD1, ZSCAN20, ZZEF1, ZZZ3

Column: mmc6.xlsx-Gene_sets-Unnamed_2
Caption: et al., 2014. Pancreatic islet gene sets used for enrichment analysis are shown in **Table S5**  Table S5. Gene Sets Used for Integrative Analysis, Related to Experimental Procedures
Genes (916): ABCB10, ABCC8, ABLIM1, ABR, ABTB3, ACAA2, ACAP2, ACMSD, ACP3, ACSL6, ACTA1, ACTL7B, ACVR1C, ADCY9, ADCYAP1, ADGRL2, ADRA2A, AFAP1, AGK, AHR, AIFM3, AIPL1, AJAP1, AKAP12, AKAP7, AKR1C3, AKR1E2, ALCAM, ALDOB, ALG10B, AMELX, ANAPC5, ANGPTL1, ANKH, ANKRD31, ANKRD6, ANKS1B, ANO5, ANXA2, AP3B1, APBB2, APOBEC4, AQP9, ARFGEF1, ARHGAP26, ARHGEF28, ARID5B, ARL14, ARL4D, ARPP19, ASAP1, ASCL1, ASIC2, ASS1, ASXL3, ATF1, ATG7, ATP10B, ATP11A, ATP23, ATP2A3, ATP9A, ATPAF2, ATRNL1, ATXN7L1, AZIN1, B3GALT5, BANK1, BARX2, BCKDHB, BCL2L1, BDH1, BEGAIN, BEND3, BEND6, BFSP1, BMPER, BUB3, C12orf42, C12orf76, C14orf132, C1D, C1QL1, C2CD4A, C2CD4B, C4orf33, C5orf15, C5orf24, C5orf46, C6, C7orf25, CA10, CABP7, CACNA1A, CACNA1D, CACNA2D1, CADM1, CALD1, CALML4, CAMK2D, CAMTA1, CAPN5, CAPZB, CARD11, CASR, CAV3, CAVIN3, CBFA2T2, CBFB, CBY3, CC2D1B, CCDC33, CCDC66, CCDC85A, CCNY, CCR7, CD180, CD22, CD34, CD5, CD93, CDC42EP3, CDH1, CDH10, CDH17, CDH18, CDH6, CDK14, CDK5R1, CDK5RAP1, CDK6, CDKAL1, CDON, CEBPD, CELF4, CENPC, CENPP, CEP164, CEP44, CEP57, CERKL, CFAP20, CFAP20DC, CFAP221, CFL2, CHAC2, CHL1, CHM, CHODL, CHRM3, CHST9, CIROZ, CLIP4, CLMN, CMTM4, CNBP, CNKSR3, CNTF, CNTN1, CNTN4, CNTN5, CNTNAP5, COL14A1, COL1A2, COL4A1, COL4A2, COMMD9, COMT, COX11, COX7A2L, CPA1, CREB3L2, CREB5, CRYGC, CSMD1, CSNK1G1, CSRNP3, CSTPP1, CUL3, CUX1, CXXC4, CYP2J2, CYSLTR2, CYTH1, DAB1, DACT2, DAP, DAPK1, DCAF11, DCP1B, DCT, DDX10, DDX18, DEPDC5, DEPTOR, DEUP1, DGKB, DHRS12, DHRS2, DHX36, DLG2, DMTF1, DNAH5, DNAJB12, DNAJC7, DNPEP, DOCK1, DOT1L, DPP4, DPP6, DPT, DPYSL2, DRAM1, DRD2, DRD3, DTL, DTNBP1, DUSP1, DUSP10, DUSP26, DUSP4, EDN3, EFCAB5, EFNA5, EHF, EHMT1, EIF4G3, EIF5, EIPR1, ELK4, ELMO1, ELP4, EML4, EMX1, ENGASE, ENO1, ENPP2, EPAS1, EPHA2, EPHA6, ERMN, ERO1B, ERRFI1, ESR1, ETAA1, ETS1, ETS2, ETV1, EVA1A, EVI5L, EXOC2, EXOSC7, EXTL3, FABP5, FAM107B, FAM124B, FAM135A, FAM135B, FAM13C, FAM180A, FAM209B, FANCF, FBXW11, FEZ1, FFAR2, FGD4, FGF12, FGF14, FGF20, FGGY, FHIT, FIG4, FMN1, FNDC3B, FOXK1, FOXN2, FOXP1, FOXP2, FTO, FURIN, FUT8, FZD9, G6PC2, GABRB3, GABRP, GAD2, GADL1, GALNT14, GALNT2, GAP43, GAST, GATB, GBE1, GCA, GCM1, GDA, GHITM, GINS4, GJA1, GLI2, GLMN, GLP1R, GLRA1, GLT8D2, GMPR, GNA12, GNAI1, GNG4, GPD2, GPHB5, GPM6A, GPR119, GPR12, GPRIN3, GRAMD2B, GREM1, GRHL1, GRIA4, GRIK3, GRM1, GSE1, GTF2A1, GTF3C4, GTPBP4, GUCY1A1, HAAO, HACE1, HADH, HAO1, HCN4, HDAC9, HEPACAM2, HERC6, HERPUD2, HES1, HHAT, HMGB2, HMGCLL1, HNRNPL, HOMEZ, HOOK3, HPCAL4, HPS1, HS1BP3, HS6ST1, HS6ST3, HSPA13, HSPB1, ICA1, ICOS, ID4, IER3, IGF2BP3, IGSF23, IL36R, IL6R, IL6ST, IMMP1L, INO80D, INPP4B, INSC, INSM1, INSYN1, IQCK, IQSEC1, IRS2, ITGAV, ITGB1, ITGBL1, ITIH5, ITM2B, ITPR2, JADE1, JAK1, JARID2, JPH1, JUN, KAT6A, KAT6B, KATNAL1, KCMF1, KCNAB2, KCNE4, KCNH1, KCNH6, KCNJ11, KCNJ6, KCNK16, KCNMA1, KCNMB2, KCNU1, KCTD1, KCTD12, KCTD6, KHDRBS2, KIAA1328, KIF13A, KIF2A, KIF4B, KIF5C, KLF6, KLF7, KLHDC4, KLHL41, KLHL42, KLHL5, KPNA6, KRTAP4-5, LAMP5, LAPTM4B, LEMD1, LHFPL5, LHFPL7, LIMCH1, LIMS1, LINGO2, LMO1, LPP, LRCH3, LRFN2, LRGUK, LRIG3, LRP1B, LRRC1, LRRC4, LRRC42, LRRC66, LRRC74A, LRRFIP1, LRRTM3, LRRTM4, LRTM1, LSAMP, LURAP1L, LYRM1, MACF1, MAD1L1, MAD2L1, MAF, MAFA, MAFB, MAML3, MANBA, MANF, MAP10, MAP2, MAP3K14, MAP3K4, MAP4K4, MAP6D1, MAPK8, MAPRE1, MAPRE2, MARCKS, MARF1, MAT2B, MBNL2, MCHR1, MCMBP, MCTP2, MDH2, MED27, MEF2C, MEIS2, MEPE, MFSD8, MGST2, MITF, MKLN1, MLXIPL, MLYCD, MMP17, MNX1, MOB1B, MRAP2, MROH2B, MRPL3, MRPS23, MS4A8, MSI2, MSL2, MTCL1, MTERF2, MTMR3, MTURN, MTUS1, MTUS2, MVK, MYH10, MYL10, MYO18A, MYO18B, MYO3A, NAA20, NAP1L5, NARS2, NAV2, NAV3, NBEA, NBEAL1, NCALD, NCKAP5, NCOA7, NCOR2, NDUFAF5, NEBL, NEDD9, NEK2, NEMF, NEURL1, NFIX, NHLRC3, NISCH, NKX2-2, NKX6-1, NKX6-2, NLGN1, NMUR2, NOCT, NOL10, NOL4, NOX3, NPAS1, NPAS3, NPTX2, NPVF, NPY, NR0B1, NR3C2, NRCAM, NRG3, NRXN1, NSMCE2, NT5C1B, NUAK1, NUBPL, NUDT12, NUDT7, NUFIP1, NUP210, NUPR1, OFD1, OGT, OPA3, OSBPL8, OTULINL, PALM2AKAP2, PAM, PAPPA2, PAPSS2, PARD3, PARP14, PARVG, PBOV1, PBX3, PCDH10, PCDH20, PCDH7, PCK1, PCP4, PCSK1, PCSK2, PDCD6IP, PDE1A, PDE4B, PDE4D, PDE4DIP, PDE6C, PDE7B, PDE8A, PDE8B, PDHA2, PDK4, PDX1, PDZD2, PDZRN3, PELO, PEMT, PEPD, PFKFB2, PGR, PGRMC2, PHACTR2, PHF3, PHLDB2, PHTF2, PHYHIPL, PIGK, PIK3C2A, PIK3C3, PIK3CB, PIK3R3, PKD2, PKP2, PLA2G4A, PLAAT1, PLCB1, PLCB4, PLEKHA1, PLEKHA6, PLEKHA7, PLEKHB1, PLEKHF2, PLEKHH2, PLEKHM2, PLK2, PLOD2, PLPPR1, PLXNA1, PLXNA2, PMAIP1, PMFBP1, PNRC2, POC1B, POGLUT3, POLR2B, POLR3A, PPM1A, PPM1H, PPP1R1A, PPP1R3A, PPP2CA, PPP2R1B, PPP2R5A, PPP4R3A, PPP5C, PPP6R3, PRDM9, PRG4, PRKAR2B, PRKCA, PRKD1, PRLR, PRMT2IP, PROX1, PRSS23, PRTFDC1, PSAT1, PSEN2, PSMD11, PTEN, PTGER4, PTGFRN, PTGIS, PTK2, PTPRD, PTPRJ, PTPRN2, PTPRU, PXK, QKI, QTMAN, RAB11A, RAB32, RAD23B, RANBP3, RAP1B, RAP1GAP, RAP1GAP2, RAPGEF1, RASD1, RASEF, RASGRF1, RASGRF2, RBFOX1, RBM47, RCBTB2, RCVRN, REDIC1, REEP1, REEP3, REV1, RFC3, RFX2, RFX6, RGPD3, RGS1, RGS13, RGS4, RGS7BP, RGS9, RIC3, RIMBP2, RNF135, RNF152, RNF180, RNF2, RNF32, RNLS, ROBO2, RPL37A, RPLP1, RPRD1B, RPS23, RPS6KA3, RTN1, RYBP, S1PR2, SACK1C, SAFB, SAMD5, SASH1, SATB1, SAXO6, SCG2, SCG5, SCMH1, SCML4, SCNN1A, SDK1, SEC11C, SEMA3D, SEMA4B, SEMA6A, SEMA6D, SERBP1, SERGEF, SERPIND1, SERTAD4, SETBP1, SEZ6L, SFMBT1, SGCE, SGMS1, SGO1, SGSM3, SH2D4B, SH3GLB1, SHH, SHISAL2B, SHQ1, SHROOM1, SIL1, SIPA1L3, SLAMF8, SLC14A2, SLC17A6, SLC25A34, SLC2A13, SLC2A2, SLC30A8, SLC35B1, SLC35F3, SLC35F4, SLC35G1, SLC35G2, SLC36A4, SLC39A11, SLC45A1, SLC46A3, SLC4A10, SLC4A7, SLC4A8, SLC66A1, SLC6A17, SLC6A6, SLC7A11, SLC7A2, SLC9A9, SLCO5A1, SLCO6A1, SLIT1, SLX4IP, SMAD7, SMAD9, SMARCA1, SMARCA2, SMARCAD1, SMIM20, SMPDL3A, SMURF1, SNED1, SNTB1, SNX29, SORBS1, SORCS1, SORL1, SOX9, SPC25, SPOPL, SPTLC3, SSBP2, SST, SSTR1, SSX2IP, ST14, ST18, ST3GAL4, ST6GALNAC3, ST6GALNAC5, STAMBPL1, STARD13, STMN2, STT3B, STX1A, STXBP5, SUSD1, SUSD6, SV2C, SYNE2, SYNGR4, SYT16, TAF1B, TBC1D1, TBC1D22A, TBC1D30, TBL1XR1, TBX19, TCAIM, TCF20, TCF7L2, TEAD1, TEF, TENT5C, TERF1, TET2, TEX26, TFEC, TGFBR3, TINAG, TLE1, TLE4, TM2D1, TMCC3, TMCO2, TMCO4, TMEM123, TMEM132B, TMEM132D, TMEM150C, TMEM156, TMEM196, TMEM200A, TMEM247, TMEM260, TMEM51, TMEM65, TMOD1, TMPRSS13, TNFRSF11B, TNFRSF21, TNKS, TNR, TNS3, TOX, TP73, TPCN1, TPD52, TPH1, TPH2, TRAPPC9, TRIM44, TRIM8, TRPM3, TRUB1, TSHZ3, TSN, TSPAN12, TSPYL5, TTC24, TTC39B, TTC8, TUBA1A, UBAP1, UBE2QL1, UBE2T, UBE3C, UBL3, UBR3, UCN3, ULK4, UMPS, UNG, UQCC5, USF3, USP13, USP3, USP44, VAMP3, VAPA, VAV2, VAV3, VLDLR, VPS37A, VWDE, WARS1, WDFY2, WDR25, WSCD2, WWOX, XBP1, XIAP, XPO5, XPR1, XRCC1, ZAR1L, ZBTB2, ZBTB20, ZBTB40, ZC3H10, ZC3H12C, ZC3H15, ZC3H7A, ZDHHC14, ZFAND3, ZFP36L1, ZMYND11, ZNF385D, ZNF407, ZNF462, ZNF608, ZNF703, ZPLD1, ZSCAN20, ZZEF1, ZZZ3

Column: mmc6.xlsx-Gene_sets-Unnamed_3
Caption: et al., 2014. Pancreatic islet gene sets used for enrichment analysis are shown in **Table S5**  Table S5. Gene Sets Used for Integrative Analysis, Related to Experimental Procedures
Genes (628): A1CF, ABCA3, ABCC8, ABHD15, ACLY, ACOT11, ADA2, ADAM22, ADAMTS12, ADAMTSL2, ADCY1, ADCYAP1, AFF4, AGAP1, AGAP4, AGAP5, AGAP9, AHI1, AKAIN1, ALCAM, AMPD2, ANKRD36, ANKRD36B, ANKRD52, ANKRD65, ANO6, ANTXR1, AP1G1, APBB1, APCDD1L, APP, ARHGAP12, ARHGEF3, ARHGEF35, ARHGEF5, ARL17A, ARPC4, ARVCF, ASPH, ATP2A3, ATRN, ATRNL1, B4GALNT3, BAIAP3, BBC3, BCAR1, BEST3, BMP5, BMP8B, BOLA2, BPIFC, BSG, BTG3, C1QL1, C1orf116, C21orf58, C22orf42, C2CD4A, C4B, C5orf63, CABP7, CACNA1A, CACNA1C, CACNA1D, CACNA2D2, CADM1, CADPS, CAMK2B, CAMK2D, CAPN13, CAPNS1, CAPRIN1, CARMIL3, CASR, CBX5, CBX6, CCL26, CD59, CDCP1, CDH10, CDH22, CDK11B, CDK6, CELF3, CELSR3, CERK, CERKL, CFC1B, CHD7, CHD8, CHGA, CHGB, CHORDC1, CHPF, CHST8, CHST9, CIROZ, CLDN6, CMTM4, CNGA3, CNIH2, CNTN5, COL22A1, COL6A3, COL7A1, COX17, CPE, CREB3L2, CREBZF, CRH, CRYBA2, CSNK1A1, CSTPP1, CTAGE4, CTAGE9, CTTN, CUL7, CXXC4, CYP1A1, DACT2, DCAF8, DCBLD1, DCLRE1A, DEF8, DENND11, DGKB, DHPS, DISP3, DKK4, DMXL2, DNAH5, DNAJC12, DSP, DST, DUOX2, DYNC1I1, DZIP3, EDARADD, EDEM3, EDN3, EEF1D, EIF3C, ELAPOR1, ELAVL4, ELFN2, ELL2, ELMO1, EML2, EML5, ENPP2, ENSA, ENTPD1, ERC1, ERO1A, ERO1B, ESM1, ETV1, EXOC4, EXPH5, EYS, FAM131C, FAM135A, FAM167A, FAM222A, FAP, FBLN7, FBXO22, FEV, FFAR1, FGF14, FGF19, FGFR1, FMN1, FNDC3A, FOXA2, FOXH1, FOXO3B, FSD1L, FSTL4, FSTL5, G3BP2, G6PC2, GABRB3, GAD2, GAST, GBA1, GC, GCG, GCH1, GCK, GCNT4, GCSH, GDA, GHRL, GHSR, GIPR, GJD2, GLIS3, GLP1R, GLRA1, GLRA3, GNAS, GNG4, GOLGA2, GOLGA3, GOLGA6L10, GOLGA6L4, GOLGA6L9, GOLGA8A, GOLGA8B, GPR148, GPRIN1, GPSM1, GRAMD2B, GRIA2, GRM4, GTF2I, GTF2IRD2, GUCY1A1, H2AC19, H2BC18, HAP1, HAX1, HDAC9, HEPACAM2, HERC2, HES6, HIPK1, HLA-G, HMGCLL1, HOOK2, HRNR, HS6ST1, HSF4, HTR1F, IAPP, ICA1, ICA1L, IGFALS, IGFBPL1, IL11, IL1A, IL20RA, INHBA, INPP4A, INS, INSM1, INTS2, IP6K2, IQSEC3, IRX2, ISL1, ITGAV, ITPR3, JAKMIP2, KBTBD4, KCNB2, KCND3, KCNG3, KCNH2, KCNH7, KCNJ6, KCNK16, KCNK17, KCNK3, KCNMA1, KCNMB2, KCNMB3, KIAA0319, KIF13A, KIF21A, KIRREL3, KLHDC8A, KLHL1, KRT40, KRT6B, KRTAP5-2, LAMB3, LAMC2, LATS1, LCN2, LCORL, LDB1, LEPR, LETMD1, LHFPL4, LIF, LIG4, LINGO2, LIPH, LMBRD2, LMO1, LOXL4, LRBA, LRFN2, LRP11, LRRC24, LRRC37A, LYPD1, MAB21L4, MACROH2A1, MADD, MAFA, MAFB, MAFG, MAGEL2, MALL, MANEAL, MAP1LC3A, MAP2, MAP3K9, MAPK14, MATCAP1, MBOAT4, MCF2L, MCOLN3, MED27, MEIS2, MELTF, MEP1B, MGAT4A, MIA2, MINPP1, MLXIPL, MMP1, MNX1, MOB1B, MORN4, MPP2, MRGPRE, MRNIP, MSI1, MSI2, MTFR1, MTHFD1L, MTMR11, MTMR7, MTUS2, MUC13, MXD3, MYH10, MYO1D, MYO3A, MYT1, NAIP, NAT16, NAV1, NBEA, NBEAL1, NBPF8, NBPF9, NCKAP1, NCOR2, NDRG1, NECTIN1, NEU1, NEUROD1, NF2, NFASC, NFAT5, NFXL1, NKX2-2, NKX6-1, NKX6-3, NMNAT2, NOL4, NOMO2, NOMO3, NPC1L1, NRCAM, NRP1, OLIG3, OPRD1, OR13A1, OR2A4, OR2A7, OSBPL6, OTOGL, OXGR1, OXSM, P4HA2, P4HTM, PAFAH1B2, PAM, PANK3, PAPPA2, PAPSS2, PAX6, PCLO, PCSK1, PCSK2, PDE5A, PDPK1, PDX1, PEG10, PEX39, PGAM1, PGAP4, PGR, PHF21A, PIP4K2C, PKD1, PKIB, PLAGL1, PLCB4, PLCE1, PLCH2, PLCXD3, PLEKHA6, PLGLB1, PLK2, PLOD2, PLPP5, POLR2J3, POM121C, POTEI, PPIP5K1, PPL, PPP6R3, PPY, PREPL, PRKAR1A, PRLHR, PRLR, PRRT3, PRSS3, PSD, PSD3, PSMC3IP, PSMD12, PTGDR2, PTPN11, PTPN3, PTPRH, PTPRN, PTPRN2, PTPRU, QPCT, QSOX2, RAB15, RAB26, RAB3B, RAB3C, RAB3GAP2, RAI1, RALGAPA1, RALGPS1, RASA4, RASA4B, RASGRF1, RASSF6, RBM12, RCC1L, RDH13, RELL1, RERE, RFX6, RGPD3, RGPD4, RGPD5, RGPD8, RGS11, RGS17, RGS4, RGS9, RIC3, RIMBP2, RIPPLY2, RNF180, RNF6, ROBO2, RPH3AL, RPL18, RPS17, RPS27A, RTBDN, RTN2, RTN4RL1, RUFY3, RXRG, SAMD11, SAMD3, SCG2, SCG3, SCG5, SCGB2A1, SCGN, SCN9A, SCRN1, SEC11C, SEC16A, SEC23B, SEC24D, SEC31A, SEMA6D, SERF1B, SERINC4, SERPINB7, SEZ6, SEZ6L, SEZ6L2, SH3GL1, SH3GLB1, SHISAL2B, SIM1, SIX3, SLC2A13, SLC30A8, SLC33A1, SLC35D3, SLC35E2B, SLC35F3, SLC35F4, SLC36A4, SLC39A1, SLC44A5, SLC4A8, SLC5A1, SLC5A4, SLC6A4, SLC6A6, SLC8A3, SLF2, SLIT1, SLX1A, SORBS2, SOX6, SPC25, SPDYE6, SPG11, SPRED3, SPTBN4, SPTSSB, SREBF1, SREK1, SRP19, SSH2, SST, SSTR2, SSTR3, ST18, STAP2, STX1A, SURF4, SUSD4, SYNC, SYNE4, SYT13, SYT14, SYT16, SYT4, SYT5, SYT7, TBC1D3B, TBC1D3F, TCERG1L, TFF1, TFG, TIMM23, TIPRL, TM4SF4, TMCC1, TMED8, TMEM132D, TMEM17, TMEM196, TMEM236, TMEM41B, TMEM63C, TMEM74B, TNFRSF11A, TNFRSF21, TNIK, TP53BP1, TPD52, TRIM2, TRPM3, TSPEAR, TSTD2, TTC22, TTC39A, TTR, TUSC3, UBC, UBE2L3, UBE2V1, UBE2W, UCN2, UCN3, UGGT2, UNC13A, UNC79, UNC80, UQCRHL, URGCP, VGF, VIL1, VOPP1, VPS13C, VPS50, VWA5A, VWA5B2, VWA7, VWDE, WHR1, WNT4, ZBTB20, ZBTB22, ZFHX3, ZFYVE28, ZKSCAN1, ZNF154, ZNF248, ZNF3, ZNF322, ZNF395, ZNF407, ZNF417, ZNF483, ZNF497, ZNF607, ZNF717, ZNF83, ZNF91, ZNG1F, ZPLD1, ZSCAN18, ZSCAN30
